Source: Rummagene, which extracts columns of genes from supplementary tables. Genes are given as human symbols even where the study used another organism, and not in the table's order.

Genes (17): GSTT2, TTC34, HSF2BP, PCBP3, IGLL5, KCNIP1, TPO, ZNF623, PRAMEF14, PADI4, HLA-DPB1, HLA-DPA1, NXN, LTBP1, PRSS1, CCDC85A, GSTT1
Column: ncomms10190.nxml--Gene
Caption: I sample size, we still identified several CNV regions that were associated with AF (**Table 1**)  Significant CNV regions in the stage I discovery sampleANKRD20A12PPADI4PRAMEF14PRAMEF3TTC34CCDC85ALTBP1TPOANKRD18DPKCNIP1HLA-DPA1HLA-DPB1LINC00340PRSS1PRSS3P2ZNF623ADAM6LINC00226NXNPCBP3HSF2BPMIR650IGLL5GSTT1GSTT2

Paper: PMC4740744
